Paper: PMC9525745
Gene lists read by software from the paper's tables and supplementary files (Rummagene). Names were converted to human gene symbols, whatever the organism studied; row order is not kept.

Column: CMMM2022-4202823.nxml--Gene
Caption: mRNAs were identified in GT_HI-vs-GT_PI. The list of top 20 DEGs is showed in **Table 1**  List of top 20 differentially expressed genesBT_HI-vs-BT_PIZMPSTE24TUBB4BEIF3MRAB10SF3A3AP1G1C20orf203MIR15BMIR214MIR99AOCIAD1CAV1BRK1PPP6CPSMB3PSMD10HIST1H2BGSNRPGDCTN5CAPZA1GT_HI-vs-GT_PINEFMMAPTMERTKMRC1GLIPR2SLC2A3SLCO2B1SRPX2CD14MSR1C1QBSTAC2CHRNA3CTGFCASP10TLR4MS4A6AC3AR1CMAHPSRGN
Genes (35): SF3A3, CASP10, SLC2A3, OCIAD1, C1QB, SRPX2, C20orf203, PPP6C, AP1G1, TUBB4B, PSMB3, CAV1, SNRPG, MAPT, C3AR1, MERTK, DCTN5, CHRNA3, MRC1, ZMPSTE24, STAC2, CD14, MSR1, BRK1, RAB10, CAPZA1, CCN2, SLCO2B1, NEFM, MS4A6A, TLR4, GLIPR2, SRGN, EIF3M, PSMD10
